Source: Rummagene, which extracts columns of genes from supplementary tables. Genes are given as human symbols even where the study used another organism, and not in the table's order.

Genes (11): HOXA7, HOXA9, HOXB7, HOXC10, HOXC11, HOXC8, HOXC9, HOXD10, HOXD13, HOXD8, HOXD9
Column: 12920_2023_1588_MOESM4_ESM.docx-2-Table_S5_Primers_and_RNA_sequences_used_in_this_study
Caption: ESCC with early stage (stage I), and all samples were stored in RNAlater at -**4**  Additional file 4: TableS3. Clinical data of the patients in this study. Table S4. TCGA samples used in the study. Table S5. Primers and RNA sequences used in this study

Genes (48): ABRAXAS2, ARHGAP29, ARMH3, ASB17, BTBD8, BUB3, CACHD1, CALY, CELF2, CHD5, CIMAP2, CLCA1, CUBN, DNASE2B, EIF3A, EVI5, FBXW4, FOXD3, GBP7, H6PD, HABP2, HPSE2, KNDC1, L1TD1, MCM10, MKI67, NPHP4, OMA1, PARS2, PAX2, PDE4B, PDZD7, PKN2, PNLIPRP3, PSTK, RBM20, RPE65, RPF1, SEMA4G, SLC1A7, SORCS3, ST6GALNAC3, STK32C, SYCE1, TCERG1L, TUBGCP2, TWNK, ZYG11B
Column: 12920_2023_1588_MOESM2_ESM.pdf-3-NRDC
Caption: adjacent normal tissues from early ESCC patients to subject WGS and RNA-seq. In total, **2**  Additional file 2: Table S1. A summary of variations of early ESCC by WES

Genes (39): ANKRD2, ANKRD26, ANKRD30A, ARMC3, ATOH7, C10orf62, CACNB2, CCDC7, CDH23, CDHR1, CPEB3, DLG5, ERCC6, GJD4, GPR158, IDE, JCAD, KAT6B, KIAA1217, KIF20B, LCOR, MALRD1, MYOF, NEBL, NRP1, PARD3, PFKP, RBP3, RTKN2, SLC25A16, SVIL, SYNPO2L, THNSL1, TYSND1, VCL, WAPL, WDFY4, YME1L1, ZMYND11
Column: 12920_2023_1588_MOESM2_ESM.pdf-4-CACNB2
Caption: adjacent normal tissues from early ESCC patients to subject WGS and RNA-seq. In total, **2**  Additional file 2: Table S1. A summary of variations of early ESCC by WES

Genes (44): ANKK1, APIP, APLP2, APOA4, ARHGAP32, C11orf65, CALCA, CCDC73, CEP164, CLMP, DCDC1, ELF5, ETS1, FDXACB1, JHY, KCNJ5, LAYN, LRRC4C, MMP13, MUC2, MUC5B, NCAPD3, NTM, OR6T1, OR8B2, OR8D4, PAMR1, PANX3, PARVA, PCSK7, PGGHG, PRDM11, RAG1, RIC8A, ROBO3, SNX19, SPATA19, ST3GAL4, TECTA, TMPRSS4, TRAPPC4, TRIM21, TTC12, ZDHHC13
Column: 12920_2023_1588_MOESM2_ESM.pdf-5-MUC6
Caption: adjacent normal tissues from early ESCC patients to subject WGS and RNA-seq. In total, **2**  Additional file 2: Table S1. A summary of variations of early ESCC by WES

Genes (33): ATG2A, CHRM4, CKAP5, CREB3L1, CTNND1, FHIP1B, GANAB, INCENP, INTS5, OR10W1, OR4A15, OR4A5, OR4D6, OR4S2, OR51A7, OR51E1, OR52B2, OR52E8, OR52N4, OR5M1, OR5M9, OR5W2, OR8K5, OR8U3, PATL1, PCNX3, PRDX5, PRPF19, PTPRJ, TMEM223, ZBTB3, ZFTA, ZP1
Column: 12920_2023_1588_MOESM2_ESM.pdf-6-OR52I2
Caption: adjacent normal tissues from early ESCC patients to subject WGS and RNA-seq. In total, **2**  Additional file 2: Table S1. A summary of variations of early ESCC by WES

Genes (39): ALG8, ANKRD13D, AP5B1, APPL2, ATXN2, BLTP3B, CAPN5, CCDC87, CEP295, CEP57, CHKA, CLEC1B, CLNS1A, CPT1A, CTTN, DCHS1, DEUP1, DNHD1, FAM222A, FGF3, IPO7, KCTD14, LRP5, LRTOMT, MAML2, MOGAT2, MRPL21, MYO7A, NAALAD2, PCF11, PRDM4, RBMXL2, SLC25A22, STAB2, TAF10, TCIRG1, TENM4, TMEM119, UTP20
Column: 12920_2023_1588_MOESM2_ESM.pdf-7-PCNX3
Caption: adjacent normal tissues from early ESCC patients to subject WGS and RNA-seq. In total, **2**  Additional file 2: Table S1. A summary of variations of early ESCC by WES

Genes (43): BRAP, CABP1, CACNA1C, CCNT1, CNTN1, DNAH10, EP400, EPS8, GATC, GRIN2B, HCAR3, HECTD4, HPD, IQSEC3, KCNH3, KIF21A, KLHL42, KMT2D, KRT80, KRT83, LRRK2, MMP17, NCOR2, P2RX7, PDE3A, PFKM, POLE, POP5, PRPH, PTPRO, PXN, RESF1, RILPL1, RIMBP2, SLC15A5, SLC4A8, SPATS2, SRRM4, TBX3, TMEM132C, TMEM132D, TRAFD1, WNT5B
Column: 12920_2023_1588_MOESM2_ESM.pdf-8-ATXN2
Caption: adjacent normal tissues from early ESCC patients to subject WGS and RNA-seq. In total, **2**  Additional file 2: Table S1. A summary of variations of early ESCC by WES

Genes (43): AAGAB, ADAM21, ANKRD63, APBA2, BDKRB2, CAPN3, CATSPERB, CEP128, CYFIP1, ENTPD5, EPB42, FBN1, GANC, GJD2, GNB5, GOLGA6L2, GOLGA8T, GPATCH2L, GPR68, GREM1, HERC2, IRF2BPL, LRRK1, LTK, MINDY2, MYEF2, NGB, NPAP1, NRXN3, PLCB2, PROX2, PRTG, RYR3, SECISBP2L, SEMA6D, SERPINA12, SLC24A1, SMAD3, STARD9, STRC, TMOD2, TP53BP1, ZNF770
Column: 12920_2023_1588_MOESM2_ESM.pdf-11-SLC8A3
Caption: adjacent normal tissues from early ESCC patients to subject WGS and RNA-seq. In total, **2**  Additional file 2: Table S1. A summary of variations of early ESCC by WES

Genes (37): ACAN, ALPK3, AP3B2, ATF7IP2, BAIAP3, BFAR, CHD2, CHRNA3, CIITA, CLEC16A, CLK3, COX5A, CSK, CSPG4, DNAH3, DNAJA4, ERI2, GOLGA6B, GTF3C1, IL16, IMP3, MAPK8IP3, MFGE8, MINAR1, NPIPB6, PEAK1, PML, PSTPIP1, RCCD1, SEMA4B, SLC28A1, TEKT5, TMEM202, TSC2, USP31, VPS33B, VWA3A
Column: 12920_2023_1588_MOESM2_ESM.pdf-12-SKOR1
Caption: adjacent normal tissues from early ESCC patients to subject WGS and RNA-seq. In total, **2**  Additional file 2: Table S1. A summary of variations of early ESCC by WES

Genes (43): ABAT, ACSF3, ADCY7, ADCY9, ATP2A1, ATXN2L, BRD7, C16orf90, CAPN15, CBFA2T3, CCDC78, CDH11, CENPT, CLEC3A, CREBBP, CSNK2A2, CTRB1, DEF8, DNAAF8, FANCA, HSBP1, HSD3B7, LCAT, LRRC36, MAZ, NETO2, NLRC5, NOL3, PDIA2, PGAP6, PKD1L2, PRSS53, RBL2, RPUSD1, SALL1, SPATA2L, SPG7, SRCAP, TCF25, UBALD1, USP10, ZNF423, ZNF646
Column: 12920_2023_1588_MOESM2_ESM.pdf-13-SULT1A1
Caption: adjacent normal tissues from early ESCC patients to subject WGS and RNA-seq. In total, **2**  Additional file 2: Table S1. A summary of variations of early ESCC by WES

Genes (45): ACLY, ALDH3A1, ATAD5, BECN1, BRCA1, CAMKK1, CCL18, CCR10, CDK12, COASY, CORO6, CRLF3, DHX58, DRG2, ELAC2, FAM171A2, FBXL20, FLII, GIT1, HNF1B, KCNH4, KLHL10, LHX1, LRRC37B, MFAP4, MYH13, MYH4, MYO15A, NCOR1, NOS2, NUFIP2, PIGS, PPP1R1B, PRPF8, RAB11FIP4, SARM1, SERPINF1, SLC43A2, SLC47A2, SLC4A1, SLFN11, SLFN5, SRCIN1, TAX1BP3, THRA
Column: 12920_2023_1588_MOESM2_ESM.pdf-14-GRIN2A
Caption: adjacent normal tissues from early ESCC patients to subject WGS and RNA-seq. In total, **2**  Additional file 2: Table S1. A summary of variations of early ESCC by WES

Genes (39): ABCA6, ACE, ANKFN1, ARSG, BPTF, CANT1, CSH2, EXOC7, FTSJ3, GALK1, GEMIN4, GLTPD2, GPRC5C, GUCY2D, HEATR6, KCNAB3, KIF18B, LOC728392, NOG, PPM1D, RECQL5, RNF213, RPTOR, SAP30BP, SENP3, SEPTIN9, SLC25A19, SLC39A11, SPATA32, SPEM2, SPHK1, TBX2, TEX2, TLCD3A, TLK2, TP53, USP36, WFIKKN2, ZNF652
Column: 12920_2023_1588_MOESM2_ESM.pdf-15-GPATCH8
Caption: adjacent normal tissues from early ESCC patients to subject WGS and RNA-seq. In total, **2**  Additional file 2: Table S1. A summary of variations of early ESCC by WES

Genes (44): ABCA7, ADNP2, ASXL3, ATG4D, CACNA1A, CC2D1A, CDH19, CFAP52, CLUL1, COL5A3, DCAF15, DCC, DOK6, DYM, ECSIT, ENOSF1, FAAP100, FECH, HEXD, HOOK2, LAMA1, LOXHD1, MC4R, MC5R, MFSD6L, MOCOS, MYH10, ODAD3, PER1, PHLPP1, PODNL1, PSTPIP2, PWWP3A, RGL3, S1PR2, SEC11C, SIGLEC15, SS18, TMEM259, TSHZ1, TYK2, ZNF521, ZNF532, ZSCAN30
Column: 12920_2023_1588_MOESM2_ESM.pdf-16-SLC38A10
Caption: adjacent normal tissues from early ESCC patients to subject WGS and RNA-seq. In total, **2**  Additional file 2: Table S1. A summary of variations of early ESCC by WES

Genes (44): ABHD17A, ACTMAP, ADAMTSL5, ANKLE1, APC2, ATCAY, AXL, CD79A, CHAF1A, CIC, CILP2, COMP, CRTC1, CYP2F1, DYRK1B, FAAP24, FCGBP, FFAR1, GMIP, GPI, KCNN1, KIRREL2, MIER2, MVB12A, PBX4, PEAK3, PLEKHF1, PLEKHG2, PSG9, RINL, RPSA2, RYR1, SIPA1L3, SUPT5H, TDRD12, TMEM145, TSSK6, UPK1A, ZBTB32, ZNF382, ZNF536, ZNF546, ZNF585B, ZNF729
Column: 12920_2023_1588_MOESM2_ESM.pdf-17-DCAF15
Caption: adjacent normal tissues from early ESCC patients to subject WGS and RNA-seq. In total, **2**  Additional file 2: Table S1. A summary of variations of early ESCC by WES

Genes (46): AURKC, CABP5, CACNG7, CACNG8, CLEC11A, CPT1C, DACT3, EMC10, ERCC1, FIZ1, HIF3A, IRF3, KASH5, KCNC3, KDM4B, KIR3DL2, KLK4, LAIR1, LILRB4, MYPOP, NLRP11, NLRP12, NLRP5, NLRP7, PPFIA3, PPP2R1A, PPP6R1, PRPF31, PRR12, SAFB, SIX5, SYMPK, SYT3, TMEM150B, USP29, VSIG10L, ZNF135, ZNF229, ZNF296, ZNF579, ZNF580, ZNF587B, ZNF671, ZNF787, ZSCAN18, ZSCAN4
Column: 12920_2023_1588_MOESM2_ESM.pdf-18-ZNF223
Caption: adjacent normal tissues from early ESCC patients to subject WGS and RNA-seq. In total, **2**  Additional file 2: Table S1. A summary of variations of early ESCC by WES

Genes (44): ACTL9, ADAMTS10, AMER3, ANGPTL4, BAZ2B, CERS4, CSRNP3, FBN3, FIGN, INHBB, KCNH7, KYNU, LCT, LONRF2, LRP1B, MAP3K19, MCM6, MUC16, MYO1F, MYO7B, NBAS, NCKAP5, OR7D4, PXDN, RANBP3, RFX2, RPS5, SAP130, SCN9A, SCTR, SEPTIN10, SH3RF3, SLC25A41, SLC9A2, SLC9A4, SNTG2, TGFBR3L, THSD7B, TSN, TTC21B, WDR18, XAB2, ZC3H6, ZEB2
Column: 12920_2023_1588_MOESM2_ESM.pdf-19-A1BG
Caption: adjacent normal tissues from early ESCC patients to subject WGS and RNA-seq. In total, **2**  Additional file 2: Table S1. A summary of variations of early ESCC by WES

Genes (43): ACSL3, ADGRF3, ANKMY1, APOB, ATAD2B, ATG16L1, CCDC150, CCNYL1, CFAP65, CHRNA1, COL6A3, DIS3L2, DNAH7, DUSP19, ERICH2, ESPNL, FAM237A, FSIP2, FZD7, GAREM2, GDF7, GIGYF2, HAT1, HOXD13, IFT172, LRRFIP1, MAP2, MPP4, MROH2A, NBEAL1, NCKAP1, NDUFS1, OBSL1, PLEKHM3, PTPRN, RAPH1, SP3, SPHKAP, TRIP12, TRPM8, TTN, WDR75, ZNF804A
Column: 12920_2023_1588_MOESM2_ESM.pdf-20-ABCB11
Caption: adjacent normal tissues from early ESCC patients to subject WGS and RNA-seq. In total, **2**  Additional file 2: Table S1. A summary of variations of early ESCC by WES

Genes (43): ARHGAP25, ASAP2, BANF2, BFSP1, BTBD3, CCT4, CEBPZ, CFAP36, CHAC2, CMPK2, CNGA3, COX4I2, CRACDL, CRNKL1, CTNNA2, DHX35, DZANK1, EML6, EXOC6B, FASTKD5, FSHR, HK2, ITCH, ITPA, KIF16B, LTBP1, NLRC4, NRXN1, PCSK2, RALGAPA2, RALY, RPIA, SLC32A1, SLC3A1, TET3, TGFA, TMEM131, TMEM178A, USP34, VRK2, VWA3B, ZFP36L2, ZNF133
Column: 12920_2023_1588_MOESM2_ESM.pdf-21-ALK
Caption: adjacent normal tissues from early ESCC patients to subject WGS and RNA-seq. In total, **2**  Additional file 2: Table S1. A summary of variations of early ESCC by WES

Genes (38): APCDD1L, ARFGEF2, AURKA, BMP7, CEBPB, CHRNA4, COL20A1, COL6A1, COL6A2, CRYBB1, DIP2A, DOK5, EEF1A2, GAB4, GNAS, HIRA, KRTAP13-2, L3MBTL1, LAMA5, LCA5L, MCM3AP, MYO18B, NCAM2, OSER1, PCIF1, PLCB1, PRDM15, RANBP1, RIMBP3, RTEL1, SERINC3, SEZ6L, SUSD2, TANGO2, UPB1, ZFP64, ZNF512B, ZNF831
Column: 12920_2023_1588_MOESM2_ESM.pdf-22-EMILIN3
Caption: adjacent normal tissues from early ESCC patients to subject WGS and RNA-seq. In total, **2**  Additional file 2: Table S1. A summary of variations of early ESCC by WES

Genes (51): ABCF3, AP2M1, ARL14, ATP13A3, ATP13A5, CCDC39, CCRL2, CDCP1, CEP19, CNTN6, COL6A5, COLQ, CPA3, ETV5, FAM194C, FBLN2, FGF12, FXR1, KCNAB1, LEKR1, LMLN, LRRC34, LRRC3B, MED12L, MINDY4B, NBEAL2, NCK1, NLGN1, OTOL1, PCYT1A, PFN2, PHC3, PIK3CA, PIK3CB, PLCH1, PLSCR1, PLXND1, POMGNT2, RBSN, RUBCN, SCN10A, SI, STAG1, TMEM42, TRAK1, TRIM71, TRPC1, VWA5B2, ZIC1, ZNF385D, ZNF619
Column: 12920_2023_1588_MOESM2_ESM.pdf-24-PLXND1
Caption: adjacent normal tissues from early ESCC patients to subject WGS and RNA-seq. In total, **2**  Additional file 2: Table S1. A summary of variations of early ESCC by WES

Genes (44): ABHD14B, ABHD18, ADAMTS9, ALPK1, ANK2, ARIH2, C3orf49, CADPS, COL7A1, DNAH1, FGB, FREM3, GASK1B, GATB, GSTCD, IL2, IP6K2, JADE1, KLHL2, LDB2, LRAT, MANBA, MST1R, NCKIPSD, NDNF, NPY1R, OR5AC2, PCDH10, PITX2, PLK4, PROS1, PRRT3, PTPRG, RNF175, RPP14, SEMA3G, SH3RF1, SLMAP, SYNPO2, TBC1D9, TDO2, THUMPD3, TMEM184C, UBA7
Column: 12920_2023_1588_MOESM2_ESM.pdf-25-ITPR1
Caption: adjacent normal tissues from early ESCC patients to subject WGS and RNA-seq. In total, **2**  Additional file 2: Table S1. A summary of variations of early ESCC by WES

Genes (40): ACSL1, ADGRL3, APBB2, ATP8A1, CCDC158, CENPC, CFAP299, CORIN, COX18, CXCL13, DHX15, EVC, FAT1, FRG1, GLRA3, JAKMIP1, KCTD8, LIAS, MTNR1A, N4BP2, NPFFR2, OTOP1, PARM1, PCDH7, PCGF3, SEC31A, SHROOM3, SLC49A3, SOD3, SPATA18, SPATA4, STBD1, TBC1D1, TBC1D14, TECRL, TENM3, TLR1, TMEM128, ZBTB49, ZFP42
Column: 12920_2023_1588_MOESM2_ESM.pdf-26-GALNTL6
Caption: adjacent normal tissues from early ESCC patients to subject WGS and RNA-seq. In total, **2**  Additional file 2: Table S1. A summary of variations of early ESCC by WES

Genes (43): ADAM19, AFF1, APBB3, ATOH1, BRD8, CPZ, CSNK1G3, CTNND2, DNAH5, DPYSL3, EBF1, FAM170A, FAT2, FBXL17, FTMT, GRID2, HAVCR1, LIN54, LPCAT1, MACROH2A1, PAM, PCDHA11, PCDHA13, PCDHAC1, PCDHB10, PCDHB11, PCDHB12, PCDHB13, PCDHB16, PCDHB8, PCDHGA5, PJA2, PPARGC1B, PTPN13, SH3TC2, SLC12A2, SLC12A7, SLC27A6, SOX30, SPRY4, TIGD6, TSLP, WDFY3
Column: 12920_2023_1588_MOESM2_ESM.pdf-27-THAP9
Caption: adjacent normal tissues from early ESCC patients to subject WGS and RNA-seq. In total, **2**  Additional file 2: Table S1. A summary of variations of early ESCC by WES

Genes (40): ADAMTS2, ADGRV1, AK9, ANKRD31, ARHGEF28, ATG5, BEND3, CDH9, CDHR2, CHD1, CREBRF, DOCK2, ERAP1, FCHO2, FGFR4, GCNT2, GMCL2, ICE1, MAP1B, MAP3K1, MAST4, MBLAC2, MCTP1, MROH2B, MYO10, NDUFS4, NIPBL, NPR3, NUP155, POLK, POU5F2, PTGER4, RASGRF2, RUFY1, SLC34A1, SSBP2, SYCP2L, TMEM14B, WDR70, ZFR
Column: 12920_2023_1588_MOESM2_ESM.pdf-28-GABRB2
Caption: adjacent normal tissues from early ESCC patients to subject WGS and RNA-seq. In total, **2**  Additional file 2: Table S1. A summary of variations of early ESCC by WES

Genes (40): ADGRB3, BRPF3, CAPN11, CDYL, COL19A1, CUL7, CYP39A1, DEF6, DOP1A, DSP, DST, ENPP4, EPHA7, EYS, FAM217A, FANCE, GABRR1, GRM4, HLA-DQA1, HMGCLL1, HTR1B, KCNK16, KIF6, MDN1, PHF3, PHIP, PI16, PRPH2, RAB44, RIPPLY2, SERPINB9, TCP11, TMEM63B, TRAM2, UFL1, UNC5CL, XPO5, ZFAND3, ZNF292, ZNF451
Column: 12920_2023_1588_MOESM2_ESM.pdf-30-ZSCAN23
Caption: adjacent normal tissues from early ESCC patients to subject WGS and RNA-seq. In total, **2**  Additional file 2: Table S1. A summary of variations of early ESCC by WES

Genes (45): AGAP3, ASB10, BBS9, CADPS2, CAPZA2, CHCHD3, CHPF2, DGKI, DYNC2I1, EPHB6, EXOC4, FSCN3, GIMAP6, GRM8, HOXA1, HOXA13, HOXA7, HYCC1, IRF5, ITPRID1, KBTBD2, KMT2E, LAMB4, LMOD2, MGAM2, MUC3A, NOD1, PDE1C, PIK3CG, POLR2J3, RAB19, RELN, RINT1, SCIN, SHH, SP8, STRA8, SVOPL, THSD7A, TRIM56, WDR91, WIPF3, ZNF398, ZNF746, ZNF800
Column: 12920_2023_1588_MOESM2_ESM.pdf-31-ZCWPW1
Caption: adjacent normal tissues from early ESCC patients to subject WGS and RNA-seq. In total, **2**  Additional file 2: Table S1. A summary of variations of early ESCC by WES

Genes (38): ADCY8, ANGPT1, ASAP1, AZIN1, CACNA2D1, CALN1, COL1A2, CSMD3, CYP3A5, DNAAF11, DNAAF5, EIF3E, FBXO43, FER1L6, FIGNL1, GATA4, GRM3, IGFBP3, MAGI2, PAPOLB, PCLO, PDGFA, PEG10, PKD1L1, PKHD1L1, RGS22, RUNDC3B, SEPTIN14, SFRP4, SGCE, SLC45A4, TAF2, TMEM130, TRIB1, TRMT9B, USP42, ZMIZ2, ZPBP
Column: 12920_2023_1588_MOESM2_ESM.pdf-32-ELMO1
Caption: adjacent normal tissues from early ESCC patients to subject WGS and RNA-seq. In total, **2**  Additional file 2: Table S1. A summary of variations of early ESCC by WES

Genes (44): ADAM2, ASPH, BMP1, CALB1, CCAR2, CCDC180, CEBPD, CNBD1, CNGB3, CPQ, CPSF1, CSMD1, CYC1, DLGAP2, HR, INTS8, KCNB2, LPL, LRRC24, MBOAT4, MTERF3, MYBL1, NCOA2, PLEC, POLB, PRAG1, R3HCC1, RAB11FIP1, RP1, SACK1H, SBSPON, SCARA5, SCRIB, SDC2, SHARPIN, SLC26A7, SLC7A2, STMN4, TEX15, UBXN2B, VIRMA, WDR97, XKR4, ZFTRAF1
Column: 12920_2023_1588_MOESM2_ESM.pdf-33-FAM83H
Caption: adjacent normal tissues from early ESCC patients to subject WGS and RNA-seq. In total, **2**  Additional file 2: Table S1. A summary of variations of early ESCC by WES

Genes (44): AKNA, ASTN2, CACNA1B, CDKN2A, CFAP157, COL15A1, DNAJC25, DOCK8, FIBCD1, FNBP1, FUT7, GLT6D1, GOLGA1, GSN, HSPA5, IER5L, LAMC3, LRRC8A, MLLT3, MORN5, MVB12B, NAIF1, NIBAN2, NOTCH1, NUP188, OBP2A, ODF2, OR13C8, OR13D1, OR13F1, OR1B1, OR1N1, PHYHD1, PKN3, RALGDS, RGS3, RNF20, SEC16A, SETX, SLC24A2, SNAPC4, STX17, TLR4, ZER1
Column: 12920_2023_1588_MOESM2_ESM.pdf-34-ANKS6
Caption: adjacent normal tissues from early ESCC patients to subject WGS and RNA-seq. In total, **2**  Additional file 2: Table S1. A summary of variations of early ESCC by WES

Genes (41): AQP3, CEMIP2, CNTNAP3, DCX, DMRT3, ERCC6L2, FBP2, GPRASP1, GUCY2F, H2BW1, HCCS, IGFBPL1, KANK1, KDM4C, MAMDC2, MID1, NFX1, NKRF, NMRK1, NOL8, PCSK5, PRUNE2, PTPRD, PWWP3B, RADX, RASEF, RTL4, SERPINA7, SPATA31D1, SPATA31E1, SPATA31G1, TCEAL4, TCEAL6, TESK1, TEX13A, TOPORS, TRPM6, TUT7, UBQLN1, WDR44, ZNF169
Column: 12920_2023_1588_MOESM2_ESM.pdf-35-DDX58
Caption: adjacent normal tissues from early ESCC patients to subject WGS and RNA-seq. In total, **2**  Additional file 2: Table S1. A summary of variations of early ESCC by WES

Genes (47): ABCD1, ADGRG4, ARSD, ARSH, ARSL, ARX, ATP2B3, BCORL1, BEND2, CBLL2, CFAP47, CNKSR2, CXorf66, DCAF8L1, DCAF8L2, EGFL6, FLNA, GABRA3, GRPR, HS6ST2, IDH3G, IDS, IGSF1, L1CAM, MAGEA4, MAGEA6, MAGEB2, MAGEB3, MAGEC3, MXRA5, PABIR3, PHKA2, PIR, PLAC1, PLXNB3, PRKX, RBBP7, SCML2, SMARCA1, SUPT20HL1, TCEANC, UBE2NL, VBP1, XPNPEP2, ZBTB33, ZNF185, ZNF275
Column: 12920_2023_1588_MOESM2_ESM.pdf-36-SOWAHD
Caption: adjacent normal tissues from early ESCC patients to subject WGS and RNA-seq. In total, **2**  Additional file 2: Table S1. A summary of variations of early ESCC by WES

Genes (24): CCDC22, CCNB3, CXCR3, DACH2, GPR34, ITM2A, KIF4A, LANCL3, MED12, MED14, NAP1L2, NEXMIF, NYX, PCDH19, PFKFB1, PUDP, SHROOM2, SLC7A3, UBA1, UPRT, VSIG4, WAS, WDR13, ZC3H12B
Column: 12920_2023_1588_MOESM2_ESM.pdf-37-CFAP47
Caption: adjacent normal tissues from early ESCC patients to subject WGS and RNA-seq. In total, **2**  Additional file 2: Table S1. A summary of variations of early ESCC by WES

Paper: PMC10315050
